Paper: PMC11001279
Source: Rummagene, which extracts columns of genes from supplementary tables. Genes are given as human symbols even where the study used another organism, and not in the table's order.

Column: IPHB_61_2287658.nxml-Table_1-Name
Genes (10): AKT1 ALB EGFR IL1B IL6 INS SRC TNF TP53 VEGFA

Column: IPHB_61_2287658.nxml-Table_3-Target
Genes (5): AKT1 ALB IL6 INS TNF
